Source: Rummagene, which extracts columns of genes from supplementary tables. Genes are given as human symbols even where the study used another organism, and not in the table's order.

Genes (36): AHNAK2, ARL14, ARPP21, BCL2L2-PABPN1, BCL6B, CLGN, CSTA, CTU1, DAZL, DDX4, IFIT1B, IRGC, KHDRBS2, LENG9, MARCKS, MYOF, NSUN7, PABPN1L, PLA2G4A, PTGES3L-AARSD1, RAB44, RNASE1, RNASE2, RNASE3, RNF113B, RPS4Y2, SERPINI2, SRMS, TDRD6, TLR8, TMT1B, TRIM71, ZMAT4, ZNF385D, ZNF804A, ZNF860
Column: Table_2.xlsx-Subset_specific_RBPs_RNA-B_cell_specific_RBPs
Caption: subsets at the RNA and protein level, respectively ( Supplementary Figures 2A, B and **Supplementary Table 2**)  Click here for additional data file

Genes (7): COL14A1, DZIP1, NOVA1, PABPC3, PLA2G1B, PTGFRN, RBM24
Column: Table_2.xlsx-Subset_specific_RBPs_RNA-CD4_T_cell_specific_RBPs
Caption: subsets at the RNA and protein level, respectively ( Supplementary Figures 2A, B and **Supplementary Table 2**)  Click here for additional data file

Genes (12): A1CF, AZGP1, EIF2S3B, HRNR, KHDC1L, MEX3B, MSI1, NCBP2L, USP17L15, USP17L2, ZFHX4, ZNF579
Column: Table_2.xlsx-Subset_specific_RBPs_RNA-CD8_T_cell_specific_RBPs
Caption: subsets at the RNA and protein level, respectively ( Supplementary Figures 2A, B and **Supplementary Table 2**)  Click here for additional data file

Genes (6): BHMT, HSPA4L, PCSK1N, RECQL4, RNASE7, ZNF701
Column: Table_2.xlsx-Subset_specific_RBPs_protein-B_cell_specific_RBPs
Caption: subsets at the RNA and protein level, respectively ( Supplementary Figures 2A, B and **Supplementary Table 2**)  Click here for additional data file

Genes (8): BCLAF3, CPEB2, GEMIN7, GZF1, HEMK1, MKRN3, PAIP2B, TRMT44
Column: Table_2.xlsx-Subset_specific_RBPs_protein-CD4_T_cell_specific_RBPs
Caption: subsets at the RNA and protein level, respectively ( Supplementary Figures 2A, B and **Supplementary Table 2**)  Click here for additional data file

Genes (422): ADAD2, ADARB2, ADSS2, AEN, AGGF1, AHNAK2, AICDA, ALKBH6, ANGEL1, ANKHD1-EIF4EBP3, APC, APEX2, APOBEC2, ARF3, ARHGEF28, ARL10, ARL14, ARL4A, ARL4D, ARPP21, AS3MT, ASH1L, ASMT, ASXL1, BCDIN3D, BCL2L2-PABPN1, BCL6B, BCLAF3, BNC2, BOLL, C11orf58, C1D, C1orf35, C2orf15, CADM1, CALM3, CAMSAP2, CAPRIN2, CAVIN1, CCDC14, CCNT2, CDC42BPA, CDC42EP4, CDC6, CELF4, CELF5, CELF6, CGN, CLGN, CNN1, CNOT6, CPEB1, CPEB2, CPEB3, CRCP, CSDC2, CSKMT, CSRP2, DALRD3, DAZL, DCN, DDX25, DDX4, DDX43, DNAAF6, DNAH2, DNAJC27, DNASE1, DNASE1L2, DNASE1L3, DND1, DNMT3B, DQX1, DRC9, DSG2, DST, DUS4L, DZIP3, EEF1AKMT4, EGLN2, EGLN3, EHD2, EIF2AK1, EIF3CL, EIF4E1B, EIF5A2, EIF5AL1, ELAVL2, ENDOU, ENOX2, ENPP2, ERCC6L2, ERI2, ERN2, ESRP1, ESRP2, ETFBKMT, EXD1, EXD3, EXO1, FANCM, FASTK, FASTKD3, FBXO17, FDXACB1, FERMT2, FMC1-LUC7L2, FRMD4A, FRMPD3, FSBP, GADD45A, GADD45B, GEMIN7, GIMAP5, GNMT, GP2, GPANK1, GPATCH2, GPATCH3, GPR161, GTSF1L, GZF1, H1-0, H2AZ2, H3-5, HAGHL, HELQ, HEMK1, HENMT1, HEXIM2, HIC2, HNRNPA1L2, HNRNPA1L3, HRAS, HUNK, IFIT1B, IGF2BP1, INPP5J, IRGC, ISY1-RAB43, KARS1, KCNN4, KHDC1, KHDRBS3, KIF1C, KRT18, L1CAM, L1TD1, LAMA5, LARP1B, LARP6, LCMT2, LIN28A, LIN28B, LOC102724594, LSM10, LSM11, MAEL, MAMSTR, MAP1B, MAPK10, MBLAC1, MCTS2, MDM2, METTL18, METTL25B, METTL2A, METTL4, METTL6, MKRN3, MOV10L1, MRAS, MTERF1, MTERF2, MTRF1, MYH7B, MYNN, NANOS1, NANOS3, NARS1, NBPF10, NDRG4, NEB, NEIL3, NEK10, NGRN, NKIRAS1, NOCT, NOL3, NOVA2, NPM2, NSUN3, NSUN7, NUAK2, NUGGC, P3H2, PABPC1L, PABPN1L, PAIP2B, PARP11, PARP15, PARP3, PARP6, PATL2, PCBP4, PEG10, PEX7, PGAM4, PHLDB1, PIH1D2, PIWIL1, PIWIL2, PIWIL3, PIWIL4, PKP2, PLAGL1, PLD6, PLOD2, PNLDC1, PNRC2, POLQ, POLR2J2, POLR2J3, POLR3G, POLR3GL, POLR3H, PPAN, PPARGC1B, PPRC1, PRDM4, PRDM5, PRELP, PRR3, PSTK, PTBP2, PTCD1, PTGES3L-AARSD1, PTPRG, PWP2, PYURF, RAB15, RAB25, RAB36, RAB9B, RABL2B, RAD54L, RADX, RAMACL, RANBP17, RASEF, RASL11A, RASL11B, RAVER2, RBFOX1, RBFOX3, RBM11, RBM14-RBM4, RBM20, RBM41, RBM43, RBM44, RBM48, RBMS2, RBMS3, RBPMS, RBPMS2, RC3H1, RDM1, RERG, REXO1, REXO5, RIMKLA, RIMKLB, RNASE1, RNASE10, RNASEK, RNF113B, RNF17, RPL17-C18orf32, RPL36A, RPL39L, RPL3L, RPL41, RPS4Y2, RPUSD1, RTEL1, SACK1B, SACK1E, SACK1F, SACK1G, SALL2, SALL4, SAMD4A, SBNO2, SCG3, SECISBP2, SERPINB5, SERPINI2, SETDB2, SHQ1, SLC22A5, SLC45A4, SMAD1, SMAD7, SMAD9, SMN2, SMOC1, SNAI1, SNAI3, SNAPC2, SNRNP25, SNRPN, SORBS1, SPTBN2, SRL, SRMS, SRRM4, SRSF12, STARD9, STK31, SWT1, TANC1, TARS1, TDRD1, TDRD12, TDRD15, TDRD6, TDRD9, TENT4A, TENT5A, TENT5C, TERT, THUMPD2, TIPARP, TJP1, TNKS, TNKS2, TOB2, TRDMT1, TRIM71, TRMT10B, TRMT44, TRMT9B, TTN, TYW1B, TYW2, U2AF1L4, UBXN8, UHMK1, ULK2, UNKL, USB1, UTP25, WDR5B, WT1, ZBTB12, ZBTB16, ZBTB26, ZBTB41, ZBTB47, ZBTB49, ZBTB6, ZC3H10, ZC3H12B, ZC3H8, ZCCHC14, ZCCHC2, ZCCHC24, ZDBF2, ZFP1, ZFPM2, ZFR2, ZMAT1, ZMAT3, ZMAT4, ZMAT5, ZNF112, ZNF155, ZNF177, ZNF2, ZNF205, ZNF225, ZNF226, ZNF233, ZNF235, ZNF236, ZNF239, ZNF277, ZNF28, ZNF317, ZNF319, ZNF320, ZNF385C, ZNF385D, ZNF408, ZNF418, ZNF426, ZNF468, ZNF473, ZNF550, ZNF559-ZNF177, ZNF582, ZNF587B, ZNF600, ZNF611, ZNF683, ZNF700, ZNF768, ZNF772, ZNF784, ZNF804A, ZNF808, ZNF816, ZNF829, ZNF836, ZNF850, ZNF860, ZNF883, ZNF888, ZRANB1, ZRANB3, ZSCAN5A
Column: Table_2.xlsx-RBPs_mRNA_vs_protein_B-RBPs_detected_only_at_RNA_level
Caption: subsets at the RNA and protein level, respectively ( Supplementary Figures 2A, B and **Supplementary Table 2**)  Click here for additional data file

Genes (22): APOB, AZGP1, C1orf35, CALML5, DCD, DSC1, DSG1, EPPK1, FBLL1, KPLCE, KPRP, MAP1A, MAT1A, PIP, PTGFRN, RNASE7, SERPINB12, SERPINB3, SH3PXD2B, TDRD5, UTP25, ZNF579
Column: Table_2.xlsx-RBPs_mRNA_vs_protein_B-RBPs_detected_only_at_protein_level
Caption: subsets at the RNA and protein level, respectively ( Supplementary Figures 2A, B and **Supplementary Table 2**)  Click here for additional data file

Genes (384): ADAD1, ADAD2, ADARB2, ADSS2, AEN, AFF2, AICDA, ALKBH6, ANGEL1, ANKHD1-EIF4EBP3, APC, APEX2, APOBEC2, APOBEC4, ARF3, ARHGAP11A, ARHGEF28, ARL10, ARL4A, ARL4D, AS3MT, ASH1L, ASMT, ASXL1, ASXL3, BCDIN3D, BCL6, BHMT, BNC2, BOLL, C11orf58, C1D, C1orf35, C2orf15, CADM1, CALM3, CAMSAP2, CAPRIN2, CAVIN1, CBS, CCDC14, CDC42BPA, CDC6, CELF3, CELF4, CELF5, CELF6, CGN, CNN1, CNOT6, COL14A1, CPEB1, CPEB3, CRCP, CSDC2, CSKMT, DALRD3, DCN, DDX25, DDX43, DNAAF6, DNAH2, DNAJC27, DNASE1, DNASE1L2, DNASE1L3, DND1, DNMT3B, DQX1, DRC9, DST, DUS4L, DZIP1, DZIP3, EEF1AKMT4, EGLN2, EGLN3, EHD2, EIF2AK1, EIF3CL, EIF4E1B, EIF5AL1, ELAVL2, ENDOU, ENOX2, ERCC6L2, ERI2, ERN2, ESRP1, ESRP2, ETFBKMT, EXD1, EXD3, EXO1, FANCM, FASTK, FASTKD3, FBXO17, FDXACB1, FERMT2, FMC1-LUC7L2, FNBP1L, FRMD4A, FRMPD3, FSBP, GADD45A, GADD45B, GADD45G, GIMAP5, GNMT, GP2, GPANK1, GPATCH2, GPATCH3, GPR161, GTSF1L, H1-0, H2AZ2, H3-5, HAGHL, HELQ, HENMT1, HEXIM2, HIC2, HNRNPA1L2, HNRNPA1L3, HSPA4L, HUNK, IFI44L, IGF2BP1, INPP5J, ISY1-RAB43, KARS1, KCNN4, KHDC1, KHDRBS3, KIF1C, KRT18, L1CAM, L1TD1, LAMA5, LARP1B, LARP6, LIN28A, LIN28B, LOC102724594, LSM10, LSM11, MAEL, MAMSTR, MAP1B, MAPK10, MBLAC1, MCTS2, MDM2, METTL25B, METTL2A, METTL4, METTL6, MOV10L1, MRAS, MTERF1, MTERF2, MYH7B, NANOS1, NANOS3, NARS1, NBPF10, NDRG4, NEB, NEIL3, NEK10, NGRN, NKIRAS1, NNMT, NOCT, NOL3, NOVA1, NOVA2, NSUN3, NUAK1, NUAK2, NUGGC, NYNRIN, P3H2, PABPC1L, PABPC3, PARP11, PARP15, PARP3, PARP6, PATL2, PCBP4, PCSK1N, PEG10, PEX7, PGAM4, PHLDB1, PIH1D2, PIWIL1, PIWIL2, PIWIL3, PIWIL4, PKP3, PLA2G1B, PLAGL1, PLD6, PLOD2, PNLDC1, PNRC2, POLQ, POLR2J2, POLR2J3, POLR3G, POLR3GL, PPAN, PPARGC1B, PPRC1, PRDM4, PRDM5, PRELP, PSTK, PTBP2, PTCD1, PTPRG, RAB15, RAB25, RAB36, RAB9B, RABL2B, RADX, RAMACL, RANBP17, RASEF, RASL11A, RASL11B, RBFOX1, RBFOX2, RBFOX3, RBM11, RBM14-RBM4, RBM20, RBM24, RBM41, RBM43, RBM44, RBM48, RBMS2, RBMS3, RBPMS, RDM1, RECQL4, RERG, REXO5, RIMKLA, RIMKLB, RNASE10, RNASEK, RNF17, RPL17-C18orf32, RPL36A, RPL39L, RPL3L, RPL41, RPUSD1, RTEL1, SACK1A, SACK1B, SACK1E, SACK1F, SACK1G, SACK1H, SALL2, SALL4, SAMD4A, SCG3, SECISBP2, SETDB2, SHQ1, SLC22A5, SLC45A4, SMAD1, SMAD7, SMAD9, SMARCA1, SMN2, SMOC1, SNAI1, SNAI3, SNAPC2, SNRNP25, SNRPN, SORBS1, SRL, SRRM4, SRSF12, STARD9, STK31, SWT1, TANC1, TARS1, TDRD1, TDRD12, TDRD9, TENT4A, TENT5A, TENT5C, TERT, THUMPD2, TIPARP, TNKS, TNKS2, TOB2, TRDMT1, TRMT10B, TRMT9B, TTN, TYW1B, TYW2, U2AF1L4, UBXN8, ULK2, UNKL, USB1, UTP25, WDR5B, WT1, ZBTB26, ZBTB41, ZBTB49, ZBTB6, ZC3H10, ZC3H12B, ZCCHC14, ZCCHC24, ZDBF2, ZFP1, ZFPM2, ZFR2, ZMAT1, ZMAT5, ZNF112, ZNF155, ZNF177, ZNF2, ZNF205, ZNF225, ZNF233, ZNF235, ZNF236, ZNF239, ZNF28, ZNF317, ZNF319, ZNF320, ZNF385C, ZNF408, ZNF418, ZNF426, ZNF468, ZNF473, ZNF550, ZNF559-ZNF177, ZNF582, ZNF587B, ZNF600, ZNF611, ZNF628, ZNF683, ZNF700, ZNF701, ZNF768, ZNF772, ZNF784, ZNF808, ZNF816, ZNF829, ZNF836, ZNF850, ZNF883, ZNF888, ZRANB1, ZRANB3, ZSCAN5A
Column: Table_2.xlsx-RBPs_mRNA_vs_protein_CD4-RBPs_detected_only_at_RNA_level
Caption: subsets at the RNA and protein level, respectively ( Supplementary Figures 2A, B and **Supplementary Table 2**)  Click here for additional data file

Genes (31): APOB, AZGP1, C1orf35, CALML5, CSTA, CTU1, DCD, DSG1, FBLL1, KHDRBS2, KPLCE, KPRP, LENG9, MARCKS, MAT1A, MYOF, PARD3, PDLIM4, PIP, PLA2G4A, RAB44, RNASE2, RNASE3, SERPINB12, SERPINB3, SH3PXD2B, TDRD5, TLR8, TMT1B, UTP25, ZNF579
Column: Table_2.xlsx-RBPs_mRNA_vs_protein_CD4-RBPs_detected_only_at_protein_level
Caption: subsets at the RNA and protein level, respectively ( Supplementary Figures 2A, B and **Supplementary Table 2**)  Click here for additional data file

Genes (397): A1CF, ADAD1, ADAD2, ADARB2, ADSS2, AEN, AFF2, ALKBH6, ANGEL1, ANKHD1-EIF4EBP3, APC, APEX2, APOBEC2, APOBEC4, ARF3, ARHGEF28, ARL10, ARL4A, ARL4D, AS3MT, ASH1L, ASMT, ASXL1, ASXL3, BCDIN3D, BCLAF3, BHMT, BNC2, BOLL, C11orf58, C1D, C1orf35, C2orf15, CALM3, CAMSAP2, CAPRIN2, CAVIN1, CCDC14, CDC42BPA, CDC6, CELF3, CELF4, CELF5, CELF6, CGN, CKAP2, CNN1, CNOT6, CPEB1, CPEB2, CPEB3, CRCP, CSDC2, CSKMT, DALRD3, DCN, DDX25, DDX43, DHX32, DNAAF6, DNAH2, DNAJC27, DNASE1, DNASE1L2, DNASE1L3, DND1, DNMT3B, DRC9, DST, DUS4L, DZIP3, EEF1AKMT4, EGLN2, EGLN3, EHD2, EIF2AK1, EIF2S3B, EIF3CL, EIF4E1B, EIF5AL1, ELAVL2, ENOX2, ERCC6L2, ERI2, ERN2, ESRP1, ESRP2, ETFBKMT, EXD1, EXD3, EXO1, FANCM, FASTK, FASTKD3, FBXO17, FDXACB1, FERMT2, FMC1-LUC7L2, FRMD4A, FRMPD3, FSBP, GADD45A, GADD45B, GADD45G, GEMIN7, GIMAP5, GNMT, GP2, GPANK1, GPATCH2, GPATCH3, GPR161, GTSE1, GTSF1L, GZF1, H1-0, H2AZ2, H3-5, HAGHL, HELQ, HEMK1, HEXIM2, HIC1, HIC2, HNRNPA1L2, HNRNPA1L3, HRNR, HSPA4L, HUNK, IGF2BP1, INPP5J, ISY1-RAB43, KARS1, KCNN4, KHDC1, KHDC1L, KIF1C, KRT18, L1CAM, L1TD1, LAMA5, LARP1B, LARP6, LIN28A, LOC102724594, LSM10, LSM11, MAEL, MAGED1, MAMSTR, MAP1B, MAPK10, MBLAC1, MCTS2, MDM2, METTL25B, METTL2A, METTL4, METTL6, MEX3B, MKRN3, MOV10L1, MRAS, MSI1, MTERF1, MTERF2, MYH7B, NANOS1, NANOS3, NARS1, NBPF10, NCBP2L, NDRG4, NEB, NEIL3, NEK10, NGRN, NKIRAS1, NNMT, NOCT, NOL3, NOVA2, NSUN3, NUAK1, NUAK2, NUGGC, NYNRIN, P3H2, PABPC1L, PAIP2B, PARP11, PARP15, PARP3, PARP6, PATL2, PCBP4, PCSK1N, PEG10, PEX7, PGAM4, PHLDB1, PIH1D2, PIWIL1, PIWIL2, PIWIL3, PIWIL4, PKP3, PLAGL1, PLD6, PLOD2, PNLDC1, PNRC2, POLQ, POLR2J2, POLR2J3, POLR3G, POLR3GL, PPAN, PPARGC1B, PPRC1, PRDM4, PRDM5, PRELP, PSTK, PTBP2, PTCD1, PTCD2, PTPRG, RAB15, RAB25, RAB36, RAB9B, RABL2B, RADX, RAMACL, RANBP17, RASEF, RASL11A, RASL11B, RBFOX1, RBFOX2, RBFOX3, RBM11, RBM14-RBM4, RBM20, RBM41, RBM43, RBM44, RBM48, RBMS2, RBMS3, RBPMS, RBPMS2, RDM1, RECQL4, RERG, REXO5, RIMKLA, RIMKLB, RNASE10, RNASEK, RNF17, RPL17-C18orf32, RPL36A, RPL37, RPL39L, RPL3L, RPL41, RPUSD1, RTEL1, SACK1A, SACK1B, SACK1E, SACK1F, SACK1G, SACK1H, SALL2, SALL4, SAMD4A, SCG3, SECISBP2, SETDB2, SHQ1, SLC22A5, SLC45A4, SMAD1, SMAD7, SMAD9, SMARCA1, SMN2, SMOC1, SMPD2, SNAI1, SNAI3, SNAPC2, SNRNP25, SNRPN, SORBS1, SPTBN2, SRL, SRRM4, SRSF12, STARD9, STK31, SWT1, TANC1, TARS1, TDRD1, TDRD12, TDRD15, TENT4A, TENT5A, TENT5C, TERT, THUMPD2, TIPARP, TJP1, TNKS, TNKS2, TOB2, TRDMT1, TRMT10B, TRMT44, TRMT9B, TTN, TYW1B, TYW2, U2AF1L4, UBA52, UBXN8, ULK2, UNKL, USB1, USP17L15, USP17L2, UTP25, WDR5B, WT1, ZBTB12, ZBTB26, ZBTB41, ZBTB47, ZBTB49, ZBTB6, ZC3H10, ZC3H12B, ZCCHC14, ZCCHC24, ZDBF2, ZFHX4, ZFP1, ZFPM2, ZFR2, ZMAT1, ZMAT5, ZNF155, ZNF177, ZNF2, ZNF205, ZNF225, ZNF233, ZNF235, ZNF236, ZNF239, ZNF28, ZNF317, ZNF319, ZNF320, ZNF385C, ZNF408, ZNF418, ZNF426, ZNF468, ZNF473, ZNF550, ZNF559-ZNF177, ZNF582, ZNF587B, ZNF600, ZNF611, ZNF628, ZNF683, ZNF700, ZNF701, ZNF768, ZNF772, ZNF784, ZNF808, ZNF816, ZNF829, ZNF836, ZNF850, ZNF883, ZNF888, ZRANB1, ZRANB3, ZSCAN5A
Column: Table_2.xlsx-RBPs_mRNA_vs_protein_CD8-RBPs_detected_only_at_RNA_level
Caption: subsets at the RNA and protein level, respectively ( Supplementary Figures 2A, B and **Supplementary Table 2**)  Click here for additional data file

Genes (32): APOB, BASP1, C1orf35, CALML5, CSTA, CTU1, DCD, DSG1, FBLL1, IGF2BP2, KPLCE, KPRP, LENG9, MARCKS, MAT1A, MYOF, PDLIM4, PIP, PLA2G4A, POF1B, PTGFRN, RAB44, RNASE2, RNASE3, SERPINB12, SERPINB3, SH3PXD2B, TDRD5, TLR8, TMT1B, UTP25, ZMAT4
Column: Table_2.xlsx-RBPs_mRNA_vs_protein_CD8-RBPs_detected_only_at_protein_level
Caption: subsets at the RNA and protein level, respectively ( Supplementary Figures 2A, B and **Supplementary Table 2**)  Click here for additional data file

Genes (843): AARS1, ABCC4, ACAA2, ACADVL, ACAT1, ACO2, ACTN1, ADARB1, ADARB2, ADAT1, ADAT3, ADD1, ADSL, AEN, AFDN, AFF1, AFF3, AGFG1, AHCTF1, AHCY, AHNAK2, AICDA, AIMP2, AKAP7, ALDH16A1, ALDH2, ALDOC, ALKBH8, ANG, ANK3, ANKFY1, ANLN, ANXA1, ANXA2, ANXA3, ANXA4, AP1B1, AP2B1, AP3B1, APOBEC3A, APOBEC3B, APOBEC3C, APOBEC3D, APOBEC3F, APOBEC3G, APOBEC3H, ARF4, ARFGEF1, ARHGEF1, ARHGEF2, ARHGEF28, ARID4B, ARK2N, ARL11, ARL4C, ARL4D, ARL5A, ASCC1, ASNS, ASPH, ASS1, ASXL2, ATM, ATP13A1, ATP13A3, ATP1A1, ATP5F1A, ATP6V1A, ATXN1, BAG3, BAIAP2, BARD1, BASP1, BCL2L2-PABPN1, BCL6, BLM, BNC2, BOD1L1, BOP1, BRPF1, BTN3A3, BZW1, C1orf122, CALM3, CALR, CALU, CAMSAP2, CANX, CAP1, CAPG, CARS2, CAVIN1, CCDC47, CCNT1, CDC40, CDC42BPB, CDC6, CDKN2A, CDKN2AIP, CDV3, CENPF, CEP131, CEP170, CEPT1, CGN, CHD1L, CHD3, CHD7, CHD9, CHLSN, CIP2A, CKAP2, CKAP4, CLASRP, CLIC1, CLINT1, CLK1, CNDP2, CNOT6, CNOT6L, CNP, COPB2, COPG1, CORO1B, CORO1C, CPEB1, CPEB3, CPEB4, CPSF3, CPSF4, CRACR2A, CSTB, CTIF, CTNNA1, CTNND1, CTTN, CYB5R3, CYFIP1, CYFIP2, DAP, DAPK1, DAXX, DAZL, DBN1, DBNL, DCP1B, DCPS, DDX25, DDX3X, DDX41, DDX5, DDX50, DDX60, DDX60L, DGCR8, DHX35, DIAPH1, DIMT1, DIP2B, DIS3L2, DNAAF2, DNASE1L1, DNASE1L3, DNMBP, DNMT1, DPYD, DPYSL2, DQX1, DRC9, DSC1, DSP, DST, DUS2, DUSP23, DYNLL1, DZIP3, ECHS1, EDC4, EEF2, EFHD2, EGLN3, EHD3, EIF1AD, EIF1B, EIF2AK1, EIF2AK3, EIF2S2, EIF4E3, EIF4EBP1, EIF4EBP2, EIF4G1, EIF4G3, EIF5A, EIF5A2, EIF6, ELOA, EML4, ENAH, ENDOV, EPB41L2, EPPK1, ERAL1, ERCC6L2, ERN1, ERP44, ESPL1, ESRP1, ESYT1, ETFA, ETFBKMT, ETHE1, EXO1, EXOSC4, EXOSC5, EZR, FABP5, FANCD2, FARSA, FASN, FASTKD4, FBH1, FCHO1, FDXACB1, FEN1, FH, FHIT, FLNA, FNBP1L, FNDC3B, FRMPD3, FSBP, FSCN1, FYCO1, G3BP2, G6PD, GAB2, GADD45B, GALNT2, GATB, GATM, GBE1, GCC2, GDI2, GEMIN7, GFI1, GIMAP1, GIMAP1-GIMAP5, GIMAP2, GIMAP4, GIMAP5, GIMAP6, GIMAP7, GIMAP8, GMPS, GNMT, GPANK1, GPATCH11, GPD2, GRB2, GRWD1, GSDMA, GSPT2, GSTCD, GTF2I, GTF3C1, GTPBP1, GTPBP2, GTSE1, HABP4, HACD3, HADH, HAGHL, HDGF, HDLBP, HENMT1, HERC2, HEXIM2, HIC1, HIC2, HINT2, HK1, HK2, HMGB3, HNRNPLL, HSD17B10, HSP90AA1, HSP90B1, HSPA1B, HSPA4, HSPA5, HSPA6, HYOU1, IDH1, IDH2, IFI16, IFI44L, IFIH1, IFIT1, IFIT1B, IFIT2, IFIT3, IGF2BP2, IGF2BP3, IGHMBP2, INF2, INO80, INPP5B, INPP5D, INPP5K, INPPL1, IQGAP2, ISG20, JAKMIP1, JMJD1C, JMJD6, JUP, KCNN4, KCTD12, KDM1B, KHDRBS2, KIAA1671, KIDINS220, KIF11, KIF13B, KIF1C, KIF23, KIF2A, KIFC1, KNTC1, KPNA2, L1CAM, LAMA5, LAP3, LARP1B, LARP4, LASP1, LCP1, LDHB, LGALS3, LIG3, LIG4, LIMA1, LIMD1, LIMS1, LLGL1, LMAN1, LMAN2, LMNA, LMO7, LRP1, LRRC59, LRRFIP1, LSM10, LSM2, LSM7, LTA4H, LUZP1, LYAR, MACF1, MACROH2A1, MACROH2A2, MAGED1, MAGED2, MANF, MAP1A, MAP2, MAP3K20, MAP7D1, MAPK10, MARCKS, MARCKSL1, MAZ, MBD2, MBD4, MBNL1, MBNL3, MCM2, MCM4, MCM5, MCTS1, MDM2, MED15, METTL16, MFN1, MGME1, MIB1, MKRN3, MLEC, MORC2, MOV10, MPG, MPHOSPH6, MRAS, MRI1, MRM2, MSN, MTCH2, MTDH, MTERF2, MTG1, MTHFD1, MTHFD1L, MTRF1, MVP, MYCBP2, MYH10, MYH9, MYO1B, MYO1E, MYO5A, MYO6, MYOF, N4BP1, NAA50, NAE1, NAP1L4, NBPF10, NCAPG, NCBP1, NCOA5, NDC1, NDRG1, NDRG2, NHERF1, NIN, NKTR, NLE1, NLN, NME1, NOA1, NOC3L, NOMO1, NOP10, NOSIP, NRAS, NSF, NSUN4, NSUN7, NUAK2, NUCKS1, NUDT16, NUFIP2, NUGGC, NUMB, NUP88, NUSAP1, OAS1, OASL, OCRL, OGDH, OGFR, OTUD7B, P4HB, PABPC1L, PABPC4, PAICS, PAN2, PAPOLA, PAPSS1, PARP1, PARP11, PARP14, PARP15, PARP16, PARP3, PARP8, PATL2, PCBP3, PCBP4, PCCA, PCNT, PCSK1N, PDCD6IP, PDIA4, PDIA6, PDLIM1, PDLIM7, PEBP1, PEG10, PELP1, PFAS, PFN2, PGD, PHF6, PHGDH, PIGR, PIWIL3, PKP2, PLA2G4A, PLAGL1, PLCG1, PLD6, PLEC, PLEKHA5, PLIN3, PLOD1, PNKD, POF1B, POLD2, POLR1E, POLR1F, POLR2K, PPARGC1B, PPIB, PPIF, PPIL4, PPP1CC, PPP1R12A, PPP1R18, PPP6R1, PPWD1, PRC1, PRDM4, PRDX1, PRDX2, PRDX5, PREB, PRMT1, PRMT2, PRMT5, PRPF38B, PSIP1, PSMC5, PSTK, PTK2, PTPN1, PTPN12, PTPRG, PTRH1, PURB, PUS1, PUSL1, PXN, PYGL, QKI, QRSL1, QTRT2, R3HDM4, RAB11A, RAB13, RAB15, RAB18, RAB1A, RAB22A, RAB30, RAB33A, RAB33B, RAB34, RAB36, RAB37, RAB3GAP1, RAB9A, RADX, RANBP10, RANBP17, RANBP6, RANGAP1, RAP1GAP2, RBBP4, RBFA, RBM15, RBM43, RBM47, RBM4B, RBMS1, RBMS3, RBMXL1, RCC1, RCC2, RDM1, RECQL4, RECQL5, REPIN1, REXO2, RFC2, RFC3, RFC4, RIOK3, RNASE4, RNASE6, RNASEH2B, RNASEK, RNASET2, RNF213, RNF214, RNGTT, RNH1, RNPEP, RP9, RPL18A, RPL22L1, RPL3L, RPL8, RPN1, RPN2, RPP25, RPP38, RPRD2, RPS11, RPS12, RPS3, RPTOR, RPUSD1, RRBP1, RRM1, RRM2, RRP1B, RRS1, RSF1, RTN4, RYBP, S100A4, S100A8, S100A9, SACK1A, SACM1L, SALL2, SAMD4A, SAMHD1, SAR1A, SAR1B, SARDH, SART1, SBDS, SBF1, SCAF4, SEC23B, SEC61A1, SEC61B, SEC62, SEC63, SECISBP2L, SERPINB6, SERPINH1, SETD1B, SETD7, SGF29, SH3KBP1, SHMT2, SIDT2, SLC22A5, SLC25A5, SLC25A6, SLC45A4, SLK, SMAD2, SMAD7, SMAP1, SMARCC1, SMC2, SMCHD1, SMG6, SMG9, SMPD2, SNAI3, SND1, SNRNP25, SNTB2, SPAG5, SPART, SPATS2, SPATS2L, SPCS2, SPEN, SPPL2B, SPTAN1, SRP54, SRP72, SRPRA, SRPRB, SRRT, SRSF7, SSR1, STARD9, STAT1, STIM1, STN1, STOML2, STRBP, STT3A, STXBP1, SUB1, SUN1, SVIL, SYNE1, SYNE2, SYNJ1, TAB2, TACO1, TAF15, TAGLN, TAGLN2, TALDO1, TARS1, TBC1D4, TBCD, TBL2, TCAF1, TCEA1, TCOF1, TDP2, TDRD12, TDRD7, TDRD9, TDRKH, TECR, TELO2, TENT4B, TENT5A, TENT5C, TEP1, TESC, TFRC, TGS1, THG1L, THOC3, THOP1, THUMPD1, TIMELESS, TIPARP, TJP2, TKT, TLE3, TLR3, TLR7, TLR8, TMA16, TMED10, TMEM106B, TMEM131, TMEM131L, TMEM214, TMSB4X, TMT1A, TNPO2, TNRC6C, TNS1, TOB2, TOE1, TOM1, TOMM34, TOP1, TOR4A, TPD52, TPP2, TPR, TPT1, TRDMT1, TRIM25, TRIM26, TRIM33, TRIO, TRIP6, TRMT11, TRMT1L, TRPT1, TSEN54, TSLIG3A, TSLIG3B, TSLIG3C, TSPYL1, TST, TTK, TTN, TUBB6, TUBGCP3, TXNDC5, TYW1, TYW2, TYW3, UBA1, UBE2O, UGDH, UHRF1, ULK1, UPF1, UPF3A, UQCRC1, USB1, USO1, USP10, USP36, UTP11, UTP3, UTP6, VARS1, VASP, VCP, VDAC1, WARS1, WDFY3, WDR1, WDR12, WDR18, WDR4, WNK1, XPO6, YBX3, YWHAE, YWHAG, YWHAQ, ZBP1, ZBTB14, ZBTB16, ZBTB20, ZBTB24, ZBTB32, ZBTB35, ZBTB44, ZBTB49, ZC3H12D, ZC3H6, ZC3H8, ZC3HAV1, ZCCHC14, ZCCHC7, ZEB1, ZEB2, ZFP1, ZFP36, ZFP36L2, ZFR2, ZMAT3, ZNF185, ZNF205, ZNF318, ZNF319, ZNF385A, ZNF418, ZNF473, ZNF524, ZNF593, ZNF600, ZNF683, ZNF706, ZNF768, ZNF772, ZNF804A, ZNF808, ZNF860, ZNF888, ZNFX1, ZYX
Column: Table_2.xlsx-B_vs_CD4_vs_CD8_RNA-Gene_name
Caption: subsets at the RNA and protein level, respectively ( Supplementary Figures 2A, B and **Supplementary Table 2**)  Click here for additional data file

Genes (694): AARS1, ABCC4, ACADVL, ACO2, ACTN1, ADARB1, ADARB2, ADAT3, ADD1, ADSL, AFF3, AGFG1, AHCY, AHNAK2, AICDA, AIMP2, AKAP7, ALDH16A1, ALDH2, ALDOC, ALKBH8, ANG, ANK3, ANKFY1, ANXA1, ANXA2, ANXA3, ANXA4, AP1B1, AP3B1, APOBEC3A, APOBEC3B, APOBEC3C, APOBEC3D, APOBEC3F, APOBEC3G, ARF4, ARFGEF1, ARHGEF1, ARHGEF2, ARID4B, ARK2N, ARL11, ARL4C, ARL4D, ARL5A, ASCC1, ASNS, ASS1, ATM, ATP13A1, ATP1A1, ATP5F1A, ATP6V1A, ATXN1, BAG3, BAIAP2, BARD1, BASP1, BCL2L2-PABPN1, BCL6, BLM, BOD1L1, BOP1, BTN3A3, C1orf122, CALM3, CALR, CALU, CAMSAP2, CANX, CAPG, CARS2, CAVIN1, CCNT1, CDC40, CDC6, CDKN2A, CDKN2AIP, CDV3, CEP131, CEP170, CEPT1, CGN, CHD1L, CHD3, CHD7, CHD9, CHLSN, CIP2A, CKAP4, CLASRP, CLIC1, CLINT1, CNDP2, CNOT6L, CNP, COPB2, COPG1, CORO1B, CORO1C, CPEB1, CPEB3, CPEB4, CPSF3, CPSF4, CRACR2A, CSTB, CTIF, CTNNA1, CTNND1, CYB5R3, CYFIP2, DAP, DAPK1, DAXX, DAZL, DBNL, DCP1B, DCPS, DDX25, DDX3X, DDX41, DDX50, DDX60, DDX60L, DGCR8, DHX35, DIAPH1, DIMT1, DNAAF2, DNASE1L1, DNASE1L3, DNMBP, DNMT1, DPYD, DQX1, DSC1, DSP, DST, DUS2, DYNLL1, ECHS1, EDC4, EGLN3, EHD3, EIF1AD, EIF1B, EIF2AK1, EIF2AK3, EIF2S2, EIF4E3, EIF4EBP1, EIF4G1, EIF4G3, EIF5A2, EIF6, ELOA, EML4, ENAH, EPB41L2, EPPK1, ERAL1, ERCC6L2, ERN1, ERP44, ESPL1, ESRP1, ESYT1, ETFA, ETHE1, EXO1, EXOSC4, EZR, FABP5, FANCD2, FASN, FBH1, FDXACB1, FEN1, FH, FHIT, FLNA, FNDC3B, FRMPD3, FSBP, FYCO1, G6PD, GAB2, GADD45B, GALNT2, GATB, GATM, GBE1, GCC2, GDI2, GEMIN7, GIMAP1, GIMAP1-GIMAP5, GIMAP2, GIMAP4, GIMAP5, GIMAP6, GIMAP7, GIMAP8, GMPS, GNMT, GPANK1, GPATCH11, GPD2, GRB2, GRWD1, GSDMA, GSPT2, GSTCD, GTF2I, GTPBP1, GTPBP2, GTSE1, HABP4, HADH, HAGHL, HDGF, HDLBP, HENMT1, HERC2, HEXIM2, HIC1, HIC2, HINT2, HK1, HK2, HMGB3, HNRNPLL, HSD17B10, HSP90B1, HSPA1B, HSPA4, HSPA5, HSPA6, HYOU1, IDH1, IDH2, IFI16, IFIT1B, IFIT2, IFIT3, IGF2BP2, IGF2BP3, IGHMBP2, INPP5B, INPP5D, INPPL1, IQGAP2, ISG20, JAKMIP1, JMJD1C, JUP, KCNN4, KCTD12, KDM1B, KHDRBS2, KIAA1671, KIF11, KIF13B, KIF23, KIF2A, KIFC1, KNTC1, KPNA2, L1CAM, LAMA5, LAP3, LARP1B, LDHB, LIG3, LIG4, LIMA1, LIMD1, LIMS1, LLGL1, LMAN1, LMAN2, LMNA, LMO7, LRP1, LRRC59, LRRFIP1, LSM10, LSM2, LSM7, LTA4H, LUZP1, LYAR, MACF1, MACROH2A2, MAGED1, MANF, MAP1A, MAP2, MAP3K20, MAP7D1, MAPK10, MARCKS, MAZ, MBD2, MBD4, MBNL1, MBNL3, MCM2, MCM4, MCM5, MCTS1, MDM2, MED15, METTL16, MFN1, MGME1, MIB1, MKRN3, MLEC, MORC2, MOV10, MPG, MPHOSPH6, MRAS, MRI1, MRM2, MTCH2, MTDH, MTERF2, MTG1, MTHFD1, MTHFD1L, MVP, MYCBP2, MYH10, MYH9, MYO1B, MYO1E, MYO5A, MYO6, MYOF, N4BP1, NAA50, NAE1, NAP1L4, NBPF10, NCAPG, NCBP1, NDC1, NDRG1, NDRG2, NIN, NKTR, NLE1, NLN, NME1, NOC3L, NOMO1, NOP10, NOSIP, NRAS, NSF, NSUN7, NUAK2, NUCKS1, NUGGC, NUMB, NUP88, NUSAP1, OAS1, OASL, OGDH, OGFR, P4HB, PABPC1L, PABPC4, PAN2, PAPSS1, PARP1, PARP11, PARP14, PARP15, PARP16, PARP3, PARP8, PCBP4, PCCA, PCSK1N, PDIA4, PDIA6, PDLIM1, PDLIM7, PEBP1, PEG10, PFAS, PFN2, PGD, PHF6, PHGDH, PIGR, PIWIL3, PKP2, PLA2G4A, PLAGL1, PLCG1, PLEKHA5, PLIN3, PLOD1, PNKD, POF1B, POLR1E, PPARGC1B, PPIB, PPIF, PPIL4, PPP1CC, PPWD1, PRC1, PRDM4, PRDX1, PRDX2, PRDX5, PREB, PRMT1, PRMT2, PRMT5, PRPF38B, PSIP1, PTK2, PTPN1, PTPN12, PTPRG, PTRH1, PUS1, PUSL1, PXN, PYGL, QKI, QRSL1, QTRT2, RAB13, RAB15, RAB1A, RAB30, RAB33A, RAB34, RAB36, RADX, RANBP17, RANBP6, RANGAP1, RAP1GAP2, RBBP4, RBFA, RBM15, RBM43, RBM47, RBM4B, RBMS1, RBMS3, RBMXL1, RCC1, RCC2, RDM1, RECQL4, RECQL5, REPIN1, REXO2, RFC2, RFC3, RFC4, RIOK3, RNASE4, RNASE6, RNASEH2B, RNF213, RNF214, RNGTT, RNPEP, RP9, RPL22L1, RPL3L, RPN1, RPN2, RPP25, RPS11, RPS12, RPS3, RPTOR, RRBP1, RRM1, RRM2, RRP1B, RRS1, RSF1, RTN4, RYBP, S100A4, S100A8, S100A9, SACK1A, SACM1L, SALL2, SAMD4A, SAMHD1, SAR1B, SARDH, SART1, SBDS, SCAF4, SEC23B, SEC61A1, SEC61B, SEC62, SEC63, SECISBP2L, SERPINH1, SETD1B, SGF29, SH3KBP1, SHMT2, SIDT2, SLC22A5, SLC25A5, SLC45A4, SLK, SMAD2, SMAD7, SMAP1, SMARCC1, SMC2, SMG6, SMG9, SMPD2, SND1, SNRNP25, SNTB2, SPAG5, SPART, SPATS2, SPATS2L, SPCS2, SPEN, SPPL2B, SPTAN1, SRP54, SRP72, SRPRA, SRPRB, SRSF7, SSR1, STAT1, STIM1, STN1, STOML2, STRBP, STT3A, STXBP1, SUB1, SVIL, SYNE1, SYNE2, SYNJ1, TAB2, TAGLN, TAGLN2, TALDO1, TARS1, TBC1D4, TBCD, TBL2, TCAF1, TCEA1, TCOF1, TDRD12, TDRD7, TDRD9, TDRKH, TECR, TENT5A, TENT5C, TEP1, TESC, TFRC, THG1L, THOC3, THOP1, THUMPD1, TIMELESS, TIPARP, TJP2, TKT, TLE3, TLR3, TLR7, TLR8, TMA16, TMED10, TMEM106B, TMEM131, TMEM214, TMSB4X, TMT1A, TNRC6C, TNS1, TOB2, TOE1, TOM1, TOMM34, TOP1, TOR4A, TPD52, TPP2, TPR, TPT1, TRDMT1, TRIM25, TRIM26, TRIO, TRIP6, TRMT1L, TRPT1, TSEN54, TSLIG3A, TSLIG3B, TSPYL1, TST, TTK, TTN, TUBB6, TXNDC5, TYW1, TYW2, UBE2O, UGDH, UHRF1, UPF1, UPF3A, UQCRC1, USO1, USP36, UTP11, UTP3, UTP6, VARS1, VASP, VCP, VDAC1, WARS1, WDFY3, WDR1, WDR12, WDR4, XPO6, YBX3, YWHAE, YWHAG, ZBP1, ZBTB14, ZBTB16, ZBTB32, ZBTB35, ZBTB49, ZC3H6, ZC3H8, ZC3HAV1, ZCCHC14, ZCCHC7, ZEB1, ZEB2, ZFP1, ZFP36, ZFP36L2, ZFR2, ZMAT3, ZNF185, ZNF205, ZNF318, ZNF319, ZNF385A, ZNF418, ZNF473, ZNF593, ZNF683, ZNF706, ZNF768, ZNF772, ZNF804A, ZNF860, ZNF888, ZNFX1, ZYX
Column: Table_2.xlsx-B_vs_CD4_RNA-Gene_name
Caption: subsets at the RNA and protein level, respectively ( Supplementary Figures 2A, B and **Supplementary Table 2**)  Click here for additional data file

Paper: PMC8635512 (part 1 of 5)
